Source: Rummagene, which extracts columns of genes from supplementary tables. Genes are given as human symbols even where the study used another organism, and not in the table's order.

Genes (5): ADAD1, DMRTC2, GAPDH, PRSS54, TMPRSS12
Column: pone.0307724.s003.xls-Results-Target_Name

Genes (8): ADAD1, DMRTC2, GAPDH, SYCE1, SYCP1, TEX101, TEX48, TMPRSS12
Column: pone.0307724.s004.xls-Results-Target_Name

Paper: PMC11361649
